Paper: PMC12219596
Source: Rummagene, which extracts columns of genes from supplementary tables. Genes are given as human symbols even where the study used another organism, and not in the table's order.

Column: 41598_2025_5105_MOESM1_ESM.docx-2-mRNA
Genes (13): CDH11 COL11A1 COL12A1 COL1A2 COL5A1 COL5A2 LOXL2 PRRX1 STC2 THBS2 TIMP3 TNFSF11 VCAN
